Paper: PMC8962736
Gene lists read by software from the paper's tables and supplementary files (Rummagene). Names were converted to human gene symbols, whatever the organism studied; row order is not kept.

Column: Table_2.xlsx-DataS1-Gene_refGene
Caption: in-frame shift indel, 9 frameshift indel, and 3 nonsense mutations ( Figure 1A and **Supplemental Table 2**)  Click here for additional data file
Genes (66): ALK ANKRD11 ARAF ARID1A BCL6 BRAF BRCA1 BRCA2 BTK CHD8 COL12A1 CREBBP CRLF2 DIS3 DNMT1 DOT1L EPHB1 ERBB2 FAT1 FOXA1 GNAS H1-2 H2BC5 IGLL5 IKBKB IRS2 JAK2 KDM5C KIT KMT2A KMT2D MAP3K14 MEF2B MET MSH3 MSH6 MUC16 MYCN MYD88 MYOM2 NFE2L2 PAK1 PCLO PIK3C3 PMS1 PRPF40B PTPRD PTPRT RET RNF43 ROBO1 SETBP1 SETD2 SHOC2 SLX4 TAL1 TBL1XR1 TET1 TMEM127 TNFAIP3 TRAF3 TSC1 TTN TYK2 UPF1 XPO1

Column: Table_3.xlsx-Supplemental_Table_3-Unnamed_1
Caption: genes discovered by NGS in OAML and compared their findings with our results ( **Supplemental Table 3**)  Click here for additional data file
Genes (23): ACTG1 ATM BCL10 CARD11 CD79A CD79B CREBBP CXCR4 IGLL5 KMT2D LRP1B MYD88 NF1 NOTCH1 NOTCH2 PRDM1 PTEN SPEN TBL1XR1 TET2 TNFAIP3 TNFRSF14 TP53
